Paper: PMC12839242
Gene lists read by software from the paper's tables and supplementary files (Rummagene). Names were converted to human gene symbols, whatever the organism studied; row order is not kept.

Column: cancers-18-00229.nxml-Table_2-Gene
Genes (19): HLA-A, HLA-B, HLA-C, HLA-DMA, HLA-DMB, HLA-DOA, HLA-DOB, HLA-DPA1, HLA-DPB1, HLA-DQA1, HLA-DQA2, HLA-DQB1, HLA-DQB2, HLA-DRA, HLA-DRB1, HLA-DRB5, HLA-E, HLA-F, HLA-G
